Gene lists read by software from the paper's tables and supplementary files (Rummagene). Names were converted to human gene symbols, whatever the organism studied; row order is not kept.

Genes (80): TPRA1 SIPA1L2 NAP1L3 MTMR8 ANKRD36B ZNF460 MSX2 ZYG11A CCL2 LYPD3 GNRH1 CLDN3 SLC10A4 SLC2A1 CBLN2 DUSP9 PCDH9 EIF3C CRABP2 H4C2 KMT5B TLE4 ANKRD18A N4BP2L1 CFHR1 TMSB15B IRF7 EREG SHPK IRX5 ROR1 TEN1 TUBB3 HELB NFE2L3 GRHL1 FAM222A TMEM52 SPINK1 LRRC70 DPF1 LHX2 ARMC5 DMRTA1 EPHB3 DDIT4L KRTAP3-1 GRIN2B TMEM171 CYP1B1 GREM1 WNT9A ANKRD39 CYP1A1 ELOVL3 ANKRD30A KCNE4 AKR1C1 AKR1C8 FSBP TLR10 KRT16 EIF3CL NPY2R ANKAR CCDC28B EEIG1 ARID5A NRG1 ZNF296 IFIT1 YY2 FAT3 PRR19 ADD2 CCDC134 H2AC20 TIPARP C11orf86 SFN
Column: ppat.1008407.s008.xlsx-Up-regulated-GENE_NAME
Caption: cytoplasmic fractions either treated with DMSO (control) or with 2.5 μM of compound 2 (**S1 Table**)  Raw data and analysis of RNAseq data presented in Fig 8.Tab 1: Raw Data: RNAseq TPM values of all RNAs mapped in the genome are listed. RNAs obtained from total cell lysates, cytoplasmic and nuclear fractions of cells treated with DMSO (0.1%) or compound 2 (2.5 μM) are shown. Tab 2: Fractionation Controls: TPM values of primarily nuclear mRNAs are shown to validate the nuclear-cytoplasmic fractionation. RNAs such as GAPDH listed in Tab1 show the expected distribution in the nucleus and cytoplasm. This is further corroborated by smRNA-FISH detecting GAPDH mRNA in the nucleus and cytoplasm (Fig 5B and 5E). Tab 3: RNAs up-regulated > 1.5 fold by compound 2 over DMSO control are listed. Tab 4: RNAs up-regulated by compound 2 (from Tab 3) which overlap with RNAs up-regulated in the absence of NS1 during infection. In the latter, cells infected with virus lacking NS1 are compared to cells infected with wild-type virus [36]. Tab 5: RNAs down-regulated < -1.5 fold by compound 2 compared to DMSO control are listed. Tab 6: RNAs down-regulated by compound 2 (from Tab 5) which overlap with RNAs down-regulated in the absence of NS1 during infection. In the latter, cells infected with virus lacking NS1 are compared to cells infected with wild-type virus [36]. Tab 7: mRNAs that are blocked in the nucleus or preferentially exported to the cytoplasm upon compound 2 treatment compared to DMSO control. mRNAs that are nuclear blocked > 1.5 fold change or show enhanced nuclear release < -1.5 fold change are listed.(XLSX)  Click here for additional data file

Genes (13): TLE4 NFE2L3 CYP1B1 ZNF296 EREG TIPARP ARMC5 IFIT1 IRF7 SIPA1L2 CCL2 GNRH1 IRX5
Column: ppat.1008407.s008.xlsx-Up-regulated_vs_DeltaNS1-GENE_NAME

Genes (612): LGALS9B FPGT-TNNI3K CNPY4 TMEM92 CCNB3 ABCC8 SKIDA1 PBXIP1 JAK3 PSG5 SLA2 MACF1 SPTLC3 UBA7 TMEM139 SLC45A1 NPAS1 MYCL AGPAT4 CD22 TM4SF20 PCOLCE CNIH3 LRRC27 CRPPA MYL9 FAM81A METTL25B TMEM63C MYPN TRPV1 IQCK BTBD19 SLC7A2 TRIM2 PIGP NOX1 GALT UFSP1 SLC4A5 LENG9 FAR2 CFAP53 NPNT RIBC1 PAFAH2 GGACT FAXDC2 YPEL3 LPXN GBGT1 FUZ IL18R1 CENATAC CAB39L OXTR SIRT4 SLC17A4 YBX2 SPOCD1 CATSPER3 MPI CALCOCO1 RBKS SNORC LASP1NB GABRE ABCA8 NIT1 CLHC1 ORC3 THTPA ARRB1 PAAF1 CREB3L1 TMCO6 CXCL1 CA9 CFAP263 PYCARD GSTA2 WDR5B DENND5B EHHADH CFAP300 CPLX1 RNF207 LIAT1 C11orf71 CEACAM5 HERC4 OLFML2A RABL2A HIVEP2 SNAP91 PAN2 CD36 ABCC6 FRAT1 NAPSA SMOC1 MAGIX ZNF469 FMO4 SLC39A11 TLR4 PLAC8 DSE SUSD5 ARSD SCD5 HTRA3 EFCAB12 TRIM4 GPANK1 FAM120AOS ATP8A1 KLHDC7A ABLIM3 EFCAB6 FETUB SFXN2 VMO1 RPGRIP1L TTLL6 C20orf202 CATSPER1 MAGEA3 FAIM2 LTB4R2 ANXA13 DUSP1 PYROXD2 ASRGL1 PTPRH PTGES3L TM4SF4 PLPP6 PSG4 UQCC1 PLXNC1 ZNF546 ZSCAN12 SLC27A3 CLDN15 KRIT1 TMPRSS2 TIMD4 MCTS2 KCTD19 MPP7 TMEM256 SACK1E CPNE4 CCDC78 KRABD2 RPAP1 MTRF1 MOCS3 NMNAT1 STK38 ATP6V1E2 SNCA TVP23C-CDRT4 NEDD9 SGSM1 NBEA B3GALT6 ACAD10 PJVK SARM1 RASSF4 PEX39 GCC2 WNK4 NT5E FMO5 TDRKH HSF2BP CACNA1D PRICKLE3 HTRA2 ADGRL3 MIPOL1 DEMA1 TRPT1 KLHDC9 ACY1 POLD4 ETFBKMT JCAD PLAT AOX1 ALPK1 DLL4 SEMA3D ADAMTS9 LINGO2 ST6GALNAC3 ZHX2 IL20RB LACTB2 DZIP3 CXCL5 ACSL5 AS3MT GLUD2 APBB1IP ENG MSH5 F7 ST6GAL1 CSTF3 SEC16B ABTB1 DOCK8 AK8 PPP1R14D GCNT1 GLP2R SYNPO SLCO2B1 ANXA3 SLC16A13 SPOCK3 VMAC DRC9 PLGRKT PTX3 FAM209B ERBB3 DPH5 SRR GTF2IRD2 ZNF585B ASIC3 CREB3L4 SIRT5 ZNF251 KLRC3 PLA2G4C ARHGAP22 DNAJC30 PGBD4 FZD8 FLOT1 AMIGO1 CABCOCO1 DNAJC28 PALMD CEACAM3 TRIM45 ZC2HC1C ALDH3B1 TBCK ENTPD5 PDE10A ABHD1 TMEM38A CXCL2 NREP GOLPH3L PMS1 ARID5B PLPPR1 TDO2 C5AR1 KLRC2 HTATIP2 SLC16A4 EBF4 TSPAN10 CCDC191 CD163L1 VTCN1 GEMIN8 MST1R ZNF189 DNAAF19 CCDC142 MMP24 NIPAL1 PLEKHA4 IL33 CADM2 TICAM2 RAB36 PDE6G CCSER1 MROH6 GJB1 SCLY NT5DC1 PIGV CDNF BBS1 PFN4 IQCH TBXAS1 HEMK1 BCAS1 SLC22A3 NIPSNAP1 PTPRCAP WDR31 TBC1D8B SEMA4G SH2D1B NABP1 PAQR9 NIPAL3 GSDMB APOBEC3F GPR137C ZNF461 ST6GAL2 PON1 ZC3H10 ELAPOR2 RXYLT1 GAS7 DNASE1L1 ABLIM1 PARM1 RAPGEFL1 SPTB ARMH1 SPACDR RSKR ZNF514 SAMD15 CLEC11A VSX1 ESRP1 MYO7B SLC25A35 LMAN2L TCAF2 TRNAU1AP CCDC183 TNS1 DRC12 MAOA FXYD4 OLR1 METAP1D A1CF CLVS1 PPARA ACOT13 RPRD1A GPD1 CNTD1 PAQR6 HDAC6 SLC26A9 SZT2 ZSCAN31 MAGEB6 FAM185A CCDC9B GANC ZNF674 TRIM67 PPP1R10 GALNTL6 CDRT4 ODAD4 PHOSPHO2 CCDC40 H3C10 HAO1 F5 SPATA17 ITGAX RHOBTB3 TM4SF19 AUH RASSF9 CCDC125 ZCWPW1 WDR73 GLB1L IGSF10 ATP2A1 LHPP TERF2 ZG16B COL1A1 LBX2 HDDC3 PSORS1C1 FZD9 OGDH AMDHD2 ZNF517 KCNJ16 FSTL4 CPT1C C6orf47 CALCRL ANKRD23 GLI4 DOC2A PKD1L2 PILRB ADPRHL1 TSACC NUDT7 DCDC1 TRAF1 DCDC2 DUSP28 STAG3 TRNP1 BTN3A3 CD55 ANKRD29 RNF19A STAT6 C6orf120 COL16A1 TAS2R14 LRRC46 ITGB3 SLC9B2 LRRC23 PTPRD TMEM234 LEAP2 NAALADL2 ACBD4 ACSS1 NPTX1 C21orf58 C6 ADAM12 ATM WASHC3 ITGB8 IFT140 PEX11G CLRN3 BTBD8 S100A14 ORAI3 PRR29 PIH1D2 ZNF385C PLEKHG2 TESMIN ADH6 PHLDB2 C3orf62 TNFRSF10C ZSWIM4 ZKSCAN1 CCDC87 ZNF837 SLC14A1 REC8 MAP3K7CL PIGM TAT CPT1B PHYKPL VAV1 LGALS9C KANSL1L INO80B ANTXR1 AK7 GUCA1B LGSN ENKUR PDE1C PPARGC1A IFITM10 POU6F1 CCDC169-SOHLH2 CEACAM19 ACTG2 NEK11 NICOL1 IGFL4 COL6A3 CLIP3 FAM227B SAMD11 ANKRA2 MAP10 PPIL6 HNMT OMA1 LDHD B3GNT9 PTPRN2 TLE2 POU2AF3 TLCD2 RFTN1 AGR3 SFR1 CHRNB4 B3GALT5 HCST STX1B RTL10 SNAP25 TCIM APOLD1 TINAGL1 LCA5L RSPH9 POLN NECAB2 SLC45A4 CLMP ITIH2 SLC6A20 LRRC73 NHERF4 GTF2IRD2B SCEL DRC3 DNHD1 CDK14 GPR75 NDUFAF3 AADAC BDKRB1 FBXO32 GBA1 CCDC146 PCLO PAX8 COL6A2 MLXIPL PLEKHG7 KLHL24 ADAMTSL5 MAMSTR GPR132 GRAMD1C MBOAT4 ATG16L2 TRABD2A C1orf56 TMEM150B LTB4R DKK1 RAB3B LCAT GINS4 GBA3 AIFM3 ADHFE1 SPATA12 MACROD2 SYTL5 GKAP1 MYOM3 EFCAB11 ACSM3 NPY5R FAM135A THBS3 MMACHC MTRES1 WBP1 TRPM4 KCNT2 SPA17 ZNF397 CFAP44 HGD DNAI4 MARK1 KRT20 RILPL1 RNF32 BMP6 PILRA ARHGEF39 IFT70A ZP3 PRKG2 SEC31B UCP2 ZSCAN16 CIMAP1C KIAA0319L CPS1 STARD13 NHLRC1 ZCWPW2 C11orf65 RRM2 TLCD1 TAF12 TIGD2 IL11 FBF1 CCDC18 SLC6A16 PIK3IP1 GABPB2 ORMDL2 KLHL3 MROH8 ZNF234 RAET1E
Column: ppat.1008407.s008.xlsx-Down-regulated-GENE_NAME

Genes (42): NIPSNAP1 PIGP ANXA13 HDDC3 CFAP300 NICOL1 SLC16A4 TLCD1 PARM1 DENND5B BCAS1 RBKS CLEC11A HGD TM4SF20 WBP1 SLC4A5 CPT1C FLOT1 CCDC125 PIGM DUSP28 NT5E ACY1 NUDT7 GTF2IRD2B DCDC1 TM4SF4 DNAJC30 TBXAS1 FAM81A KRABD2 TRNP1 RAB3B LHPP RHOBTB3 ANTXR1 SPA17 STK38 ATP6V1E2 LRRC23 WASHC3
Column: ppat.1008407.s008.xlsx-Down-regulated_vs_DeltaNS1-GENE_NAME

Genes (65): C1QTNF3 ATP6V0A4 MEF2B C19orf73 NPIPB3 TBX20 DRC3 GIMAP2 GARIN1A PYCARD EIF3CL REP15 CYP2E1 GNB3 MFNG SYNE3 OR51E1 SRRM5 LGALS9C H2AC20 DENND2D SAPCD1 TNFRSF25 PPM1J CYGB PPEF1 FOLR1 PON1 FAM167B ADSS1 GSTA2 MZB1 ST7L CLPSL2 AHSG CRABP2 LPAR2 SFTPD LRRC36 NPHP1 KCND1 SPATA6L ARMC2 MAP1LC3B2 GARIN5A PLEKHG4B CAPN8 CLEC2D SAXO4 SLA2 LSMEM1 CNIH2 PMCH LRRC66 ANKRD36B RBP1 RBP7 CD83 LCN12 TMEM255B PPP1R16B IFFO1 LGALS9B MPZ C5AR1
Column: ppat.1008407.s008.xlsx-Nuclear_Cytoplasmic_Ratios-GENE_NAME_1

Paper: PMC7117665
